Gene lists read by software from the paper's tables and supplementary files (Rummagene). Names were converted to human gene symbols, whatever the organism studied; row order is not kept.

Genes (732): A3GALT2 ABHD12 ACE ACHE ACOT9 ACR ACTL8 ACYP2 ADAD2 ADAMTS2 ADAMTS4 ADO ADORA1 ADPRHL1 ADRA1D AGPAT3 AHNAK2 AHSA1 AK2 AKAP12 AKAP6 AKAP7 ALDH1B1 ALDOC AMPD3 ANGEL1 ANKRD2 ANKRD27 ANO5 ANXA3 ANXA5 ANXA6 APH1A APOL1 APOL3 APOL4 APOLD1 APOO AQP11 ARHGAP24 ARHGAP44 ARHGEF16 ARL8B ARMCX3 ARV1 ASGR2 ATG5 ATP1B1 ATP2A2 ATP5F1A ATP5F1B ATP5MC3 ATP5PD ATP6AP2 ATXN7L3 AUH BCAT1 BCL7B BEND5 BICDL2 BLVRA BOLA3 BORCS8 BPNT2 C10orf143 C11orf24 C12orf43 C14orf119 C21orf58 C2CD2 C5orf58 CABP5 CACNB1 CACNG6 CADPS CALHM1 CAMK2G CAMSAP2 CAPN1 CARD14 CARNS1 CARS1 CAST CAVIN2 CBR4 CBX3 CCDC149 CCDC25 CCDC87 CCDC91 CCDC92 CCN1 CD163L1 CD300C CD8B CD99L2 CDCA3 CDH6 CDHR2 CDK2AP1 CDK6 CEACAM20 CENPN CEP290 CERT1 CFAP36 CHAC1 CHAF1A CHCHD10 CHCHD4 CHEK2 CHORDC1 CHST2 CIAO1 CIAPIN1 CIBAR1 CIDEA CIDEC CIMAP1D CKAP4 CKMT2 CLEC2L CLEC3B CLIP2 CLPTM1L CMC2 CNKSR3 COASY COL5A2 COL9A3 COPA COPG1 COPS5 COPS7A COX4I2 COX5A COXFA4 CPEB1 CPPED1 CPT1A CPXM2 CR2 CRBN CRTAC1 CRYBA2 CRYBB1 CRYBG3 CRYGD CSAG1 CSAG3 CSDE1 CTSA CTSV CXCL5 CYCS DAGLA DCTN2 DCUN1D4 DDX1 DDX18 DENND2D DEXI DGCR2 DHRS3 DHRS7 DIABLO DIPK1B DIRAS1 DLC1 DLD DMAC2 DMBT1 DMRT2 DNAJA3 DNAJB14 DNAJC22 DNAJC27 DNM1L DOHH DPH3 DPP3 DPY19L1 DTX4 DYM DYNLT3 E2F1 EIF1B EIF4B EIF4E2 EIF4G2 ELMO1 ELP3 EMB EMC10 EMCN EMILIN2 ENDOG ENG ENPP5 ENPP6 ENTPD2 ENTREP3 EPRS1 ESAM ESYT1 ETV5 EVI5 EXOC8 FAM168A FAM171A1 FAM3A FAM78A FBXL19 FBXW7 FDX1 FEZ1 FGR FITM2 FKBP2 FKBP4 FNTA FOXA3 FOXF1 FRK FUT5 G0S2 GAA GAL3ST1 GALNS GALT GATD3 GBE1 GCLM GGNBP2 GGT5 GIMAP6 GJB1 GJC2 GLRX2 GMPR2 GMPS GNA14 GNG11 GOLGA7B GOT1 GOT2 GP9 GPER1 GPIHBP1 GPR142 GPR20 GPR3 GPR4 GPR63 GPX3 GREB1 GREM2 GRID1 GRIP2 GRK3 GSK3B GSTK1 GUCA1B GUCY1A2 GZMB HACD3 HARBI1 HARS1 HECA HEG1 HERC6 HEXB HHAT HIGD1B HMGCS2 HOMER1 HOXB13 HOXD1 HPF1 HS3ST5 HS6ST3 HSD17B12 HSD17B4 HSPA12A HTATIP2 HYAL3 IAPP ICOSLG ID1 ID3 IDH3A IDH3G IFIH1 IFIT2 IFITM10 IFT57 IGFBP6 IGSF23 ILRUN IMPDH1 INIP IP6K3 IQSEC1 ISCU ITIH5 ITPR3 KANK4 KATNAL1 KATNAL2 KBTBD11 KCNAB2 KCNC2 KCNJ8 KCNK15 KCNK5 KCNN4 KCNQ5 KCNS3 KDM3A KEAP1 KGD4 KHDC1L KIF1C KIF21A KIF9 KITLG KLK9 KMO KREMEN2 KRT9 KRTAP10-10 KRTAP19-8 LAMA2 LBH LCE3C LCNL1 LCP2 LDB3 LDHB LDLR LDLRAD4 LGALS1 LGALS8 LIMK1 LIPC LMTK1 LRP12 LRP8 LRRC14 LRRC20 LRRC59 LRRC66 LYLDT1 LYNX1 MAG MAGEE1 MAGEL2 MAIP1 MAP1A MAP1B MAP2K2 MAP2K5 MARF1 MATN3 MBOAT1 MCCC1 MDH1 MED7 METTL21A MFGE8 MFN2 MGST3 MITF MLYCD MMACHC MORF4L1 MPC2 MRPL12 MRPL15 MRPL27 MRPL46 MRPL47 MRPS14 MRPS22 MSANTD3 MTHFD2 MTIF2 MTLN MTMR2 MTSS2 MTX3 MX1 MYADML2 MYBL1 MYBPC3 MYG1 MYLK MYLK4 MYO1D MYO5A MYO5B NAA20 NAGS NAP1L1 NAPG NDRG1 NDRG4 NDUFA12 NDUFAF4 NDUFB5 NDUFB9 NDUFV2 NEFH NEFL NEFM NEU3 NEU4 NF1 NF2 NFE2L1 NFS1 NKG7 NKX6-1 NLN NMBR NOC2L NOL3 NOS3 NOTUM NQO2 NSF NT5DC1 NTN4 NUDT22 NUDT9 OAT OPA3 OR2H1 OR3A2 OR4D10 OSBPL3 OXR1 PACS2 PANX3 PAQR8 PARN PARP3 PC PCDH12 PCDHB9 PCGF5 PCYOX1 PDCD6IP PDGFRB PEDS1 PEPD PEX14 PFKM PFKP PFN1 PGD PGK1 PHF23 PHKB PHLDA2 PHLDA3 PHLDB2 PIEZO2 PIGT PITPNA PKM PLA2G6 PLOD3 PLPP1 PMEPA1 POLD4 POLDIP2 POLR3D POPDC1 POPDC3 POU3F1 PPA2 PPFIBP1 PPIC PPP1R9A PPP3R2 PRB3 PRCP PREPL PRKACA PRKCH PRPSAP1 PRUNE2 PSMC2 PSMD12 PTH1R PTPRH PTPRK PTPRM PYY QDPR QPCT RAB11FIP5 RAB4A RAB6A RAB7B RABGGTA RAMP3 RANBP2 RAP1GDS1 RAPGEF5 RASGRP2 RASL10B RASSF5 RB1CC1 RBMS3 RCAN2 RERGL RGMA RGS5 RHBDL2 RHPN1 RILP RIMKLA RINL RIPOR1 RMND1 RNF121 RNF13 RNF144B RNF220 RNFT2 RNMT ROPN1L RPA3 RPTOR RPUSD1 RRP12 RRS1 RTN2 S100A8 S1PR4 SACS SAMHD1 SAP30 SAP30L SCAMP3 SCN8A SDHB SDHC SDSL SEMA4D SERGEF SFTPC SH3BGRL SH3BGRL2 SIAE SIK2 SIRT2 SLAMF8 SLC10A3 SLC12A7 SLC16A3 SLC19A3 SLC25A15 SLC25A24 SLC25A25 SLC25A3 SLC25A45 SLC25A5 SLC2A1 SLC31A1 SLC31A2 SLC32A1 SLC35D2 SLC46A1 SLC47A1 SLC5A11 SLC6A1 SLC6A12 SLC6A13 SLC6A8 SLC7A1 SLC7A5 SLC7A6 SLC7A8 SLFNL1 SLU7 SMAD6 SMIM12 SMIM43 SMYD2 SNN SNRNP25 SNX12 SNX21 SNX24 SOD2 SOFU1 SOX17 SPARCL1 SPATA2L SPCS2 SPHK2 SPR SPRING1 SPRR2E SPSB1 SRPRA SSU72 ST3GAL1 ST3GAL4 STAR STARD4 STC2 STEAP2 STK24 STK39 SUCLA2 SUSD5 SYAP1 SYDE2 SYMPK SYNCRIP SYNPO2 TAB3 TAF13 TAFA4 TAL1 TAX1BP1 TBC1D12 TBC1D9B TBX2 TCIM TCL1B TDRD7 TECTA TEKT4 TESC TESPA1 TEX29 TEX47 TF TFAP2C THEMIS THEMIS2 TIGAR TIMM23 TIRAP TKT TM4SF1 TM4SF18 TMEM132C TMEM140 TMEM14A TMEM14B TMEM184C TMEM192 TMEM255B TMEM37 TMEM60 TMX2 TMX4 TNFRSF21 TNNT2 TOMM40 TOMM40L TOR1AIP2 TP53INP2 TPBG TPD52L1 TPGS2 TPMT TPST2 TRADD TRAK2 TRAPPC10 TRAPPC13 TRIM2 TRIM41 TRIM58 TRPT1 TSPAN31 TSPAN8 TTBK1 TTLL12 TUBG1 TUBG2 TUBGCP4 TULP4 TXNDC17 UBE2D3 UBE3B UBFD1 UBL4A UBR3 UGP2 UQCRC1 UQCRC2 UQCRHL USB1 VASH2 VDAC2 VILL VMA22 VNN2 VPREB3 VPS13D VPS50 VPS9D1 VSTM1 WDR12 WDR45 WNT10A WNT6 WWP1 YIF1B YIPF2 YME1L1 ZBTB4 ZBTB45 ZDHHC3 ZDHHC6 ZFP1 ZMAT3 ZMPSTE24 ZNF174 ZNF25 ZNF503 ZNF554 ZNF664 ZNHIT6
Column: 10194_2026_2419_MOESM2_ESM.xlsx-Table_S6_PLS_Dis_Gene-Table_S6_PLS_Dis_Gene

Genes (727): ABHD1 ACADL ACKR3 ACOT2 ACOT8 ACOX3 ACP1 ACTC1 ACTG1 ACTR10 ACTR3B ADAMTS19 ADAMTS9 ADAP2 ADCY2 ADGRB3 ADGRG1 ADGRV1 ADIRF ADISSP ADRA1B ADRA2C ADRB2 AHRR AIF1 AKR7A2 AKR7L ALKAL2 ALPL AMIGO2 ANAPC11 ANKRD50 AP2B1 AP3S1 AQP4 ARHGAP28 ARHGAP33 ARHGAP45 ARHGDIG ARHGEF28 ARL15 ARMC10 ARMCX1 ARPP19 ASCL2 ATOX1 ATP2B4 ATP6V1C1 B3GALT6 B3GAT1 B4GALT2 B4GAT1 B9D1 BABAM2 BAIAP2 BAIAP3 BATF3 BCAN BCKDK BCR BIRC3 BORCS7 BPHL BRWD1 BTBD9 BTC C11orf97 C1QA C1QL1 C1QL3 C1S C1orf122 C1orf50 C22orf23 C2CD4C C2orf69 C2orf80 C6orf52 CA11 CACNA1H CACUL1 CALML3 CANX CAP1 CCBE1 CCDC167 CCDC28A CCDC90B CCNH CCR1 CCT5 CD6 CD63 CD81 CDC42BPB CDH10 CDH11 CDH9 CDKN2D CDO1 CEBPA CELF5 CENPVL3 CENPW CEP170B CERS1 CETN2 CFAP119 CFAP251 CFAP276 CFAP90 CFD CGREF1 CHCHD5 CHCHD6 CHID1 CHMP1A CHMP2A CHMP4A CHRNB1 CHST1 CIB1 CIMAP3 CLDND2 CMTM8 CNIH2 CNRIP1 COA8 COG1 COG5 COPS4 COPZ1 CPAMD8 CPNE5 CPNE7 CREM CRHBP CRIP2 CTC1 CTSH CTXN1 CX3CR1 CYB5D2 CYB5R1 CYP26A1 CYP46A1 DAPL1 DCAF11 DCAF5 DCUN1D5 DDA1 DDAH1 DDAH2 DDB1 DDN DDRGK1 DENND1A DHCR7 DHRS9 DHX58 DIAPH3 DLG2 DMGDH DNAAF4 DNAH14 DNAH5 DNAJC2 DNALI1 DOK6 DPCD DPF1 DPYSL3 DRC12 DTNBP1 DYDC2 DYNLL1 DYRK2 DYRK3 DZIP3 E2F3 EEIG2 EFHC2 EFNB2 EFNB3 EIF1 ELFN2 EMC7 EMG1 EMID1 ENKUR ENO1 ENOX1 EPHA10 EPOP ERI3 EXOC6 EYA2 F12 FADS2 FADS3 FAM110C FAM120AOS FAM149A FAM171B FAM181A FAM228B FAM229B FAM47E FBXL16 FBXO2 FDFT1 FDPS FERMT1 FGD3 FILIP1 FIP1L1 FKBP1A FKBP1B FOLR2 FOXF2 FTH1 FTL FUOM FXYD6 FZD2 FZD8 FZD9 GABBR1 GABRA3 GABRA5 GABRB1 GALM GAR1 GARIN1B GBA1 GDA GGCT GGTA1 GLOD4 GLRA3 GLT8D2 GMFB GMFG GMIP GNAI2 GNB4 GNG2 GNG4 GNPTAB GPC4 GPM6B GPNMB GPR27 GPR34 GPR68 GPT2 GRIK3 GRIN3A GSKIP GSS GSTM3 GSTO2 GTF2H5 GUK1 GXYLT2 H2BC12 HACD4 HBG1 HBQ1 HDC HES4 HMGCL HMGCR HMGCS1 HPCAL4 HRAS HRH1 HRK HSBP1 HSD11B1L HSD17B8 HSP90B1 HTR7 ICAM5 IDH2 IFI27L2 IFT22 IFT27 IGF1 IKBIP IL13RA2 IL33 IL34 IMPACT INPP5K ISYNA1 JMJD4 JPH3 JPH4 KCNA5 KCNG1 KCNK2 KCNMB4 KCNN3 KCNQ1 KIF21B KIF2A KIRREL2 KLHDC8B KLK5 KLK7 KLRC2 KRT17 KXD1 L3MBTL4 LAMA1 LARGE1 LARS2 LDHD LDOC1 LGI4 LIN7B LMO1 LMO3 LOXL1 LRRN2 LSM3 LSM4 LY6H LYPD1 LYPD8 LYRM2 LYRM9 MACROD2 MAFG MAGED1 MAGEH1 MANEAL MANF MAOB MAPK3 MBOAT7 MCUB MCUR1 ME1 MEIS3 MESP1 METTL5 MGMT MGST1 MICOS13 MIF MMAB MMD MOB1B MORN4 MPHOSPH6 MPV17L2 MR1 MRAS MRC1 MRPL23 MRPL37 MRPS16 MRTFB MSANTD1 MSMO1 MSRB2 MT1A MT1B MT1E MT1F MT1G MT1X MT2A MT3 MTA3 MTCH1 MYADM MYB MYDGF MYH7 MYL12B MYL5 MYRIP MZT2A MZT2B NABP1 NACC1 NADK2 NAGK NBDY NCAM2 NDUFAF8 NDUFC2 NECAB2 NELFE NHLRC1 NIPSNAP3A NIT2 NKAIN2 NKAIN3 NKD2 NLE1 NOPCHAP1 NOVA2 NPTXR NPY NPY1R NR4A3 NSMF NT5DC3 NTNG2 NTSR1 NUDT10 NUDT11 NUDT14 NUS1 NWD1 NXPH1 OAZ3 OCA2 OGG1 OPRK1 OPRM1 OST4 P2RY13 PACRG PALM PCBD1 PCDH17 PCDH20 PCED1B PCSK5 PDE2A PDGFC PDGFRA PEA15 PERM1 PEX10 PEX19 PGM2L1 PHACTR3 PHPT1 PID1 PKIA PLAAT1 PLAC9 PLCB2 PLPPR2 PLPPR3 PLPPR4 PMVK PNCK PNMA8A PNMT PNPLA3 POLE4 POLR2G POLR2I POLR2L PPDPF PPEF1 PPM1M PPP1R1A PPP1R9B PPP4R4 PRAF2 PRKCD PRKCG PRMT2 PRMT6 PRR5 PRSS23 PRSS35 PSENEN PSMB1 PSMB7 PSORS1C1 PTER PTGER3 PTGER4 PTGES PTHLH PTPRA PTPRF PTRH1 PTRHD1 PTS PUF60 PUSL1 PYCR1 PYCR3 PYGL RAB27B RAB32 RAB35 RAB36 RADX RANBP3L RAP2B RAPGEF4 RASAL1 RASL10A RBBP7 RBM8A RBP4 RER1 RGMB RGS10 RGS20 RHBDD2 RIIAD1 RILPL2 RIMBP2 RIOX2 RIPK2 RIPOR2 RNASEH2C RNF11 RNF181 RNF7 ROBO1 RPL31 RPL38 RPL41 RRP7A RSPH1 RTBDN RTL8A RTL8C RTN4RL2 RUSF1 RXRA S100A16 S100Z SAMD15 SARDH SAXO4 SBF1 SCARA5 SCN3B SCPEP1 SDK2 SELENBP1 SELENOW SEM1 SEMA4A SEMA4F SERTM1 SFTPD SGSH SGSM2 SH3BGR SH3BGRL3 SH3GL3 SH3RF1 SHISA4 SHISA5 SHISA9 SHISAL1 SIL1 SIN3B SKAP2 SLA SLC16A2 SLC25A23 SLC26A11 SLC26A4 SLC27A5 SLC30A10 SLC35F2 SLC39A12 SLC40A1 SLC4A3 SLC7A4 SLCO1C1 SLIRP SLIT1 SLN SLX9 SMAD2 SMAD3 SMARCD3 SMIM10L2A SMIM10L2B SMIM29 SNCA SNRNP27 SNX7 SOBP SOX11 SPATA33 SPATC1L SPICE1 SPINT2 SPPL3 SPRY1 SQLE SQOR SRM SSR4 SST SSTR1 ST6GALNAC6 STIM1 STING1 STK25 STK32C STOML1 STUM STX12 SUB1 SULF2 SUMF1 SUSD1 SVOP SYT17 SYTL5 TAC1 TAF10 TBC1D13 TBC1D14 TBC1D24 TBCA TBCB TCEA3 TCTA TDRD9 TECPR2 TFPT TG TGFBI THAP8 THBD THRA THTPA TIMM10 TIMM13 TIMM8B TIPE2 TKFC TM2D3 TMEFF2 TMEM108 TMEM120A TMEM130 TMEM158 TMEM164 TMEM17 TMEM176B TMEM200A TMEM208 TMEM219 TMEM256 TMEM263 TMEM42 TMEM53 TMSB10 TMSB4X TNIK TNNT1 TOM1L1 TPST1 TRAPPC2L TRAPPC6A TRIB1 TRIM22 TRIM27 TSEN34 TSPAN6 TSPOAP1 TSR3 TSTD1 TTYH1 TUBB2A TUBB6 TUBB8B TUNAR TXN TXNL4A TYW5 UBA52 UBE2S UBE2Z UBL5 UFC1 UHMK1 UQCC2 UQCC5 UQCR11 UROS USP12 USP9X VAT1 VAV1 VEZT VKORC1L1 VPS29 VPS37C VPS37D VSIG4 VWA5A VWCE VXN WDFY4 WDR31 WDR86 WFDC1 WIZ WLS WNT10B WTIP WWC1 XKR4 XYLT1 YJEFN3 YPEL1 YWHAZ ZC3HAV1 ZFP36L1 ZMAT2 ZNF226 ZNF706 ZNF831 ZNRD2 ZSCAN18
Column: 10194_2026_2419_MOESM2_ESM.xlsx-Table_S9_PLS_Treat_Gene-Table_S9_PLS_Weights_TreatmentEffect_Gene_PLS1

Paper: PMC13251101
